Paper: PMC12210561
Gene lists read by software from the paper's tables and supplementary files (Rummagene). Names were converted to human gene symbols, whatever the organism studied; row order is not kept.

Column: 13046_2025_Article_3430.nxml-Table_1-Direct_Target
Genes (5): GLS, GOT1, SLC1A5, SLC38A1, SLC7A5
